Paper: PMC4673238
Source: Rummagene, which extracts columns of genes from supplementary tables. Genes are given as human symbols even where the study used another organism, and not in the table's order.

Column: oncotarget-06-20902.nxml--Gene_Symbol
Caption: patients from The Ohio State University Wexner Medical Center. Nanostring analysis was performed on CD**4**  Heat map showing gene expression of target genes PD-L1, HOXB9, ZNF813 and BLNK, besides citokeratins, EPCAM and Vimentin in circulating tumor cells from OSCC patientsBLNKPD-L1EPCAMHOXB9KRT18KRT19KRT4KRT5KRT6AKRT6BKRT8VIMZNF813
Genes (13): VIM KRT8 HOXB9 CD274 ZNF813 KRT6B EPCAM KRT4 BLNK KRT6A KRT5 KRT18 KRT19
